Gene lists read by software from the paper's tables and supplementary files (Rummagene). Names were converted to human gene symbols, whatever the organism studied; row order is not kept.

Genes (41): MUC1, VCAN, FZD10, CD24, TNFRSF21, SPON1, NID2, STC1, STC2, EPCAM, COL22A1, FJX1, COL15A1, F2RL1, THY1, PCDH17, DEFB1, KCNK5, MXRA5, ADAM12, FOLH1, ISG15, P2RY14, BDKRB2, CMTM8, KCTD20, SCNN1A, EGFL6, ESM1, SPP1, COL11A1, CLDN1, SLIT2, CADM1, MMP9, POSTN, TNFAIP6, EPB41L3, COL5A3, DSG2, GPM6B
Column: v1.xml-Table_1-Gene

Paper: PMC2726755
